Paper: PMC6206730
Gene lists read by software from the paper's tables and supplementary files (Rummagene). Names were converted to human gene symbols, whatever the organism studied; row order is not kept.

Column: 12885_2018_Article_4977.nxml--MM
Caption: major driver gene in CM [5], was significantly less frequent in MM than CM (1**2**)  Differentially mutated genes between MM and CMIGF2RKITBRAFFAT4DCCEPHA3
Genes (17): ACTL6A APC ATM BRAF BRCA2 DCC FAT4 IGF2R KIT KMT2A LRP5 NF1 NRAS RET TCF7L2 TET2 TSC2

Column: 12885_2018_Article_4977.nxml--Unnamed_2
Caption: major driver gene in CM [5], was significantly less frequent in MM than CM (1**2**)  Differentially mutated genes between MM and CMIGF2RKITBRAFFAT4DCCEPHA3
Genes (18): APC ARID1A ATM ATR BRAF BRCA2 DCC EPHA3 FAT4 FZD10 KMT2A LTK MET MTOR NF1 NRAS TET2 TSC2

Column: 12885_2018_Article_4977.nxml--GENE
Caption: major driver gene in CM [5], was significantly less frequent in MM than CM (1**2**)  Differentially mutated genes between MM and CMIGF2RKITBRAFFAT4DCCEPHA3
Genes (6): BRAF DCC EPHA3 FAT4 IGF2R KIT

Column: 12885_2018_4977_MOESM2_ESM.docx-0-Gene_name
Caption: Technologies, Santa Clara, CA. The genes on the panel are listed in Additional file **2**  Gene List for Haloplex. Description of the genes targeted in the Haloplex pannel including, gene name, number of probes per gene, number of MM patients with a mutation in a given gene, number of CM patients with a mutation in a given gene. (DOCX 22 kb)
Genes (89): ACTL6A ACTL6B APC ARID1A ARID1B ARID2 ATM ATR AXIN2 BAX BRAF BRCA1 BRCA2 CDC42 CDH2 CDK4 CDK6 CDK8 CDKN2A CDKN2B CDKN2C CTNNB1 DCC DKK1 DKK2 DKK3 DNMT3A DPF1 EGFR EPHA3 EPHB6 ERBB2 ERBB3 ESR1 FAT4 FBXW7 FZD10 HRAS IDH1 IDH2 IGF1R IGF2R IRS2 KIT KMT2A KRAS LRP5 LTK MAP2K1 MEN1 MET MLH1 MSH2 MTOR MUTYH MYC NF1 NF2 NRAS PIK3CA PIK3CG PMS1 PPP6C PTEN RAC1 RB1 RET RHOT1 RUNX3 SMAD2 SMAD3 SMAD4 SMAD7 SMARCA2 SMARCA4 SMARCB1 SMARCD1 SMARCD2 SMARCD3 SMARCE1 SNX31 STAT3 TCF7L2 TET2 TP53 TSC2 VHL WHR1 WT1
